Paper: PMC7611218
Gene lists read by software from the paper's tables and supplementary files (Rummagene). Names were converted to human gene symbols, whatever the organism studied; row order is not kept.

Column: EMS123718-supplement-Extended_Table_2.xlsx-ELOF1_IP-Gene_names
Caption: a Pol II-interactor with similar SILAC ratios as other elongation factors (Extended data Fig.2e, **Extended data Table 2**)
Genes (809): A2M AATF ACACA ACIN1 ACLY ACTB ACTBL2 ACTG1 ACTL6A ACTN1 ACTN4 ACTR3 ADAR ADNP ADRM1 AHCY AHNAK AKAP12 AKAP8 AKAP8L ALCAM ALDOA ALYREF ANKFY1 ANXA1 ANXA3 ANXA5 ANXA7 AP2B1 APEX1 API5 AQR ARCN1 ARF4 ARID1A ARPC1B ARPC2 ARPC3 ASNS ATAD2 ATP5F1A ATP5F1B ATP6V1A ATR ATRX BAG2 BAZ1B BAZ2A BCAS2 BCLAF1 BLM BMS1 BOP1 BPTF BRD2 BRIX1 BUB3 BUD31 BYSL C1orf35 CACYBP CAD CAMK2D CAND1 CANX CAP1 CAPN1 CAPNS1 CAPRIN1 CAPZA1 CAPZB CARM1 CASP14 CAVIN1 CBX1 CBX3 CCAR1 CCAR2 CCDC59 CCT2 CCT3 CCT4 CCT5 CCT6A CCT7 CCT8 CD109 CD44 CDC5L CDC73 CDK9 CENPV CEP170 CFL1 CHD1 CHD2 CHD4 CHERP CHTOP CKAP4 CLIC1 CLTC CMTR1 CNOT1 CNOT12 COIL COPA COPB1 COPB2 CORO1C CPOX CPSF1 CPSF2 CPSF3 CPSF6 CPSF7 CRNKL1 CROCC CSE1L CSNK2B CSTF3 CTBP1 CTBP2 CTNNA1 CTNNB1 CTNND1 CTR9 CUL2 CUL4A CUL4B CYFIP1 DAZAP1 DBN1 DCAF1 DCD DCTN1 DDB1 DDX1 DDX10 DDX17 DDX18 DDX21 DDX23 DDX24 DDX27 DDX42 DDX46 DDX47 DDX49 DDX5 DDX50 DDX52 DDX54 DDX56 DDX6 DHX15 DHX16 DHX9 DIDO1 DIS3 DKC1 DMAP1 DNAH8 DNAJA1 DNAJB1 DNAJC8 DNM1L DNM2 DNMT1 DNTTIP2 DSG2 DSP DYNC1H1 DYNC1I2 EBNA1BP2 ECPAS EEA1 EEF1B2 EEF1D EEF1G EEF2 EFTUD2 EGFR EHD4 EIF2S1 EIF3A EIF3B EIF3F EIF3H EIF3I EIF3L EIF3M EIF4A3 EIF4G1 EIF6 ELAVL1 ELOB ELOF1 EMD EMG1 ENO1 EPHA1 EPHA2 EPPK1 EPRS1 ERH ESRP1 EVPL EWSR1 EXOSC1 EXOSC10 EXOSC4 EXOSC6 EXOSC7 EZR FABP5 FAM120A FANCI FARSA FASN FBL FBLL1 FEN1 FLII FLNA FLNB FLNC FLOT1 FSCN1 FTSJ3 FUBP1 FUBP3 FUS FXR1 G3BP1 G3BP2 GAPDH GAR1 GART GCN1 GLG1 GLUL GMPS GNL2 GNL3 GOLGA2 GPI GPRC5A GRN GTF2F2 GTF2I GTF3C1 GTF3C3 GTF3C4 GTPBP4 H1-0 H1-10 H1-4 H4C1 HCFC1 HDAC1 HDAC2 HDGFL2 HEATR1 HMGA1 HMGB2 HNRNPA0 HNRNPA2B1 HNRNPA3 HNRNPAB HNRNPC HNRNPD HNRNPDL HNRNPF HNRNPH1 HNRNPH2 HNRNPH3 HNRNPK HNRNPL HNRNPM HNRNPR HNRNPU HNRNPUL1 HP1BP3 HSD17B4 HSP90AA1 HSP90AB1 HSP90B1 HSPA4 HSPA5 HSPA8 HSPA9 HSPB1 HSPD1 HSPH1 HYOU1 IARS1 IGF2BP2 ILF2 ILF3 IMMT IMPDH2 INTS1 INTS10 INTS2 INTS3 INTS4 INTS5 INTS6 INTS7 IPO5 IPO7 IQGAP1 IRF2BPL ITGA3 ITGA6 ITGB1 ITGB4 ITPR3 ITPRID2 IWS1 JUP KAT7 KDM1A KHDRBS1 KHSRP KIF2A KIF4A KIF5B KIN KPNA1 KPNB1 KRI1 KRT18 KTN1 LAD1 LAS1L LASP1 LDHA LDHB LEO1 LGALS1 LIG3 LIMA1 LMNA LMNB1 LMNB2 LPCAT2 LRBA LRRC1 LRRC59 LTF LUC7L2 LUC7L3 LYAR LYZ MACF1 MACROH2A1 MAGEB2 MAGOHB MAK16 MAT2A MATR3 MCM2 MCM3 MCM4 MCM5 MCM6 MCM7 MDN1 MED14 MED16 MED23 MKI67 MPRIP MRTO4 MSI2 MSN MTA1 MTA2 MTAP MTREX MUC16 MVP MYBBP1A MYH10 MYH14 MYH9 MYL6 MYO1B MYO1C MYO6 MYOF NARS1 NAT10 NCBP1 NCKAP1 NELFA NELFB NGDN NIFK NIP7 NIPBL NLE1 NOC2L NOC3L NOL10 NOL11 NOL6 NOL7 NOLC1 NONO NOP10 NOP2 NOP56 NOP58 NPM1 NPM3 NSA2 NSUN2 NUCLEOLIN NUDC NUDT21 NUMA1 NUP37 OGT P4HB PABPC1 PABPN1 PAF1 PAICS PARP1 PASK PCBD1 PCBP1 PCNA PDCD11 PDIA3 PDIA6 PDS5A PDS5B PELP1 PES1 PFN1 PFN2 PGK1 PHB1 PHB2 PHF3 PHF5A PHF6 PHF8 PHGDH PISD PKM PKP3 PLEC PLRG1 PLS3 PNN PNO1 PNP POGZ POLDIP3 POLR2A POLR2B POLR2C POLR2E POLR2H POLR2I POLR2L POP1 PPFIA3 PPIA PPIL1 PPL PPP1CA PPP1CB PPP1CC PPP1R10 PPP2R1A PRDX1 PRDX2 PRDX6 PRKAR1A PRKDC PRMT1 PRPF19 PRPF3 PRPF31 PRPF4 PRPF40A PRPF6 PRPF8 PSAT1 PSIP1 PSMA1 PSMA4 PSMA5 PSMA6 PSMB1 PSMB4 PSMB5 PSMB6 PSMC1 PSMC2 PSMC4 PSMC5 PSMC6 PSMD1 PSMD11 PSMD12 PSMD13 PSMD2 PSMD3 PSMD6 PSMD7 PSMD8 PSME3 PSPC1 PTBP1 PUF60 PWP2 PYGB RAC2 RACK1 RAD21 RAD50 RAE1 RALY RAN RANBP2 RANGAP1 RARS1 RAVER1 RBBP4 RBBP7 RBFOX2 RBM12 RBM12B RBM14 RBM15 RBM17 RBM19 RBM25 RBM26 RBM28 RBM3 RBM39 RBM8A RCC1 RCC2 RCL1 RDX RFC1 RFC3 RFC4 RNF20 RNF40 RO60 ROCK2 RPA1 RPF2 RPL10A RPL11 RPL12 RPL13 RPL14 RPL18 RPL21 RPL22 RPL22L1 RPL23 RPL23A RPL24 RPL27 RPL3 RPL30 RPL31 RPL34 RPL35 RPL4 RPL5 RPL6 RPL7 RPL7A RPL7L1 RPL8 RPL9 RPLP2 RPN1 RPP38 RPRD1A RPRD1B RPS10 RPS11 RPS13 RPS14 RPS15A RPS16 RPS18 RPS19 RPS2 RPS20 RPS23 RPS28 RPS3 RPS3A RPS5 RPS7 RPS8 RPS9 RPSA RRBP1 RRP1 RRP1B RRP9 RRS1 RSL1D1 RTCB RTF1 RUVBL1 RUVBL2 S100A8 S100A9 SAFB SARNP SART1 SART3 SCEL SCFD1 SCYL2 SDAD1 SEC13 SEC23A SEC23B SEC31A SERBP1 SF1 SF3A1 SF3A2 SF3A3 SF3B1 SF3B2 SF3B3 SF3B6 SFN SFPQ SIN3A SLC1A5 SLC35E1 SLC3A2 SLC4A1AP SLTM SMARCA1 SMARCA4 SMARCA5 SMARCB1 SMARCC1 SMARCC2 SMARCD2 SMARCE1 SMC1A SMC3 SMC4 SMCHD1 SMU1 SND1 SNRNP200 SNRNP40 SNRNP70 SNRPA SNRPA1 SNRPD1 SNRPD2 SNRPD3 SNRPE SNRPF SNU13 SNW1 SON SORD SPTAN1 SPTBN1 SRBD1 SRP14 SRP9 SRRM1 SRRM2 SRRT SRSF1 SRSF2 SRSF3 SRSF4 SRSF6 SRSF7 SRSF9 SSB SSRP1 STAT3 STRAP SUB1 SUGP2 SUMO1 SUN1 SUPT16H SUPT5H SUPT6H SYMPK SYNCRIP TAF15 TALDO1 TARDBP TARS1 TBL3 TCEA1 TCERG1 TCOF1 TCP1 TFRC THOC2 THRAP3 TJP1 TKT TLN1 TMPO TNPO1 TONSL TOP1 TOP2B TOR1AIP1 TP53BP1 TPI1 TPM3 TPR TRA2A TRA2B TRIM21 TRIM28 TRIM33 TRIM72 TRIP12 TRMT112 TRRAP TSN TWF1 TXN U2AF1 U2AF2 U2SURP UBA1 UBE2I UBE3A UBTF UGDH UHRF1 UPF1 URB1 URB2 USO1 USP10 USP39 USP7 UTP11 UTP14A UTP15 UTP18 UTP20 UTP6 VARS1 VASP VCL VCP VDAC2 VIRMA VPS35 WASF2 WASHC4 WBP11 WDR1 WDR12 WDR18 WDR3 WDR36 WDR43 WDR46 WDR5 WDR75 WDR82 WRNIP1 WTAP XAB2 XPO1 XRCC5 XRCC6 XRN2 YBX1 YKT6 YWHAB YWHAE YWHAG YWHAH YWHAQ YWHAZ ZC3H11A ZC3H14 ZC3H18 ZFR ZNF326

Column: EMS123718-supplement-Extended_Table_2.xlsx-Pol_II_IP_without_ELOF1-Gene_names
Caption: a Pol II-interactor with similar SILAC ratios as other elongation factors (Extended data Fig.2e, **Extended data Table 2**)
Genes (1893): AATF ABCD3 ABCF1 ABR ABT1 ACAP1 ACIN1 ACOT6 ACOT9 ACSL3 ACTB ACTBL2 ACTG1 ACTL6A ACTN4 ACTR5 ACTR6 ACTR8 ADAR ADARB1 ADCY10 ADGRF5 ADNP ADNP2 AFF4 AFG3L2 AGK AGPAT5 AGRN AHCTF1 AHDC1 AHNAK AIFM1 AIMP1 AIP AK6 AKAP12 AKAP17A AKAP8 AKAP8L ALDH1B1 ALDH3A2 ALKBH5 ALYREF ANAPC4 ANKRD11 ANKRD26 ANO5 ANP32A ANP32B ANP32E AP3B1 AP3D1 AP3M1 AP3M2 AP3S1 API5 APLP2 APOBEC3B APOBEC3C APOBEC3F AQR ARB2A ARGLU1 ARHGAP11A ARHGAP25 ARHGAP26 ARID1A ARID2 ARID4A ARID4B ARL6IP4 ARMC5 ARPC1B ASCC3 ASH1L ASH2L ASNS ASNSD1 ATAD2 ATAD2B ATAD3A ATAD3B ATAD5 ATF7IP ATP5F1A ATP5F1B ATP5F1C ATP5MK ATP5PB ATP5PD ATP5PO ATP6V1A ATRX ATXN2L AURKAIP1 AURKB B3GALT6 BAG2 BAHD1 BANF1 BAZ1A BAZ1B BAZ2A BAZ2B BBX BCAS2 BCCIP BCL2L2 BCL7C BCLAF1 BCLAF3 BICRA BIRC5 BMS1 BOD1L1 BOLA2 BOP1 BPTF BRD1 BRD2 BRD3 BRD4 BRD7 BRD8 BRD9 BRIX1 BRMS1 BRMS1L BRPF1 BRPF3 BRWD1 BRWD3 BUB3 BUD13 BUD31 BYSL C10orf90 C11orf98 C12orf43 C18orf21 C1QBP C1orf174 C1orf35 C3 C3orf38 C5orf24 C8orf33 C9orf78 CAAP1 CACTIN CAD CALML5 CAMK2D CANX CAPN3 CAPRIN1 CAPZA1 CAPZB CASC3 CAV1 CAV2 CAVIN1 CAVIN3 CBLL1 CBX1 CBX2 CBX3 CBX4 CBX5 CBX6 CBX7 CBX8 CCAR1 CCDC12 CCDC137 CCDC30 CCDC47 CCDC50 CCDC59 CCDC71 CCDC71L CCDC82 CCDC86 CCDC9 CCDC9B CCNK CCNL1 CCNL2 CCNQ CCNT1 CCPG1 CCT2 CCT3 CCT5 CCT6A CCT7 CD2BP2 CD44 CDC16 CDC40 CDC42 CDC5L CDC73 CDCA2 CDCA5 CDCA7 CDCA7L CDCA8 CDK10 CDK11A CDK11B CDK12 CDK2AP1 CDK5RAP3 CDK9 CDKN2AIP CDYL CEBPZ CENPA CENPB CENPC CENPE CENPH CENPI CENPK CENPL CENPN CENPQ CENPT CENPU CENPV CETN2 CFAP20 CFL1 CHAF1A CHAF1B CHAMP1 CHCHD3 CHD1 CHD2 CHD3 CHD4 CHD5 CHD7 CHD8 CHD9 CHERP CHLSN CHMP1A CHMP4B CHRAC1 CHTOP CIRBP CISD2 CKAP2L CKAP4 CLASRP CLCN6 CLIP2 CLK1 CLK2 CLK3 CLK4 CLTC CMAS CMSS1 CMTR1 CNIH4 CNN2 COIL COPS3 COQ6 CORO1C COX15 COXFA4 CPNE7 CPOX CPSF1 CPSF2 CPSF3 CPSF4 CPSF6 CPSF7 CPT1A CPVL CRKL CRNKL1 CSNK1A1 CSNK2A2 CSNK2B CSTB CSTF1 CSTF3 CTCF CTDP1 CTDSPL2 CTNNA1 CTNNBL1 CTNND1 CTR9 CUL1 CUL3 CUL4A CUL4B CUL5 CWC15 CWC22 CWC25 CWC27 CXXC1 CYB5R5 CYC1 DAP3 DARS1 DAXX DBN1 DCAF1 DCAF13 DCAF7 DCD DDA1 DDB1 DDB2 DDRGK1 DDX1 DDX10 DDX17 DDX18 DDX20 DDX21 DDX23 DDX24 DDX27 DDX28 DDX31 DDX39B DDX41 DDX42 DDX46 DDX47 DDX49 DDX5 DDX50 DDX51 DDX52 DDX54 DDX55 DDX56 DECR1 DEDD DEK DGCR6 DHRS2 DHX15 DHX16 DHX29 DHX30 DHX33 DHX35 DHX36 DHX37 DHX38 DHX40 DHX57 DHX8 DHX9 DIDO1 DIMT1 DKC1 DLAT DLST DMAP1 DNAAF10 DNAH11 DNAH8 DNAJA3 DNAJB6 DNAJC10 DNAJC13 DNAJC21 DNAJC9 DNMT3A DNMT3B DNPEP DNTTIP2 DOT1L DPF2 DPY30 DSG1 DSN1 DSP DUSP11 DYNC1H1 DYNC1LI1 DYNLL1 DYNLL2 EBNA1BP2 EDC4 EED EEF1B2 EEF1D EEF1G EEF2 EFTUD2 EHD4 EHMT1 EHMT2 EIF2S2 EIF3A EIF3B EIF3D EIF3E EIF3F EIF3G EIF3H EIF3I EIF3K EIF3L EIF3M EIF4A3 EIF4B EIF4E EIF4G1 EIF5B EIF6 ELAVL1 ELL ELOA ELOB ELOC ELOF1 ELP3 EMD EMG1 EMSY ENO1 ENY2 EP400 EPB41L5 EPHA2 EPPK1 EPRS1 ERAL1 ERAP2 ERCC2 ERCC3 ERCC6 ERCC8 ERH ERLIN1 ERLIN2 ESF1 ESRP1 ESS2 EVI5L EWSR1 EXD2 EXOSC1 EXOSC10 EXOSC2 EXOSC3 EXOSC4 EXOSC5 EXOSC6 EXOSC7 EXOSC8 EXOSC9 EZH1 EZH2 EZR FABP5 FAF2 FAM111A FAM120A FAM133B FARP1 FARSA FARSB FASN FASTKD2 FAT1 FBL FBLL1 FBXL6 FBXO11 FBXO21 FBXO22 FBXO28 FBXO31 FBXO38 FCF1 FCRL3 FHL2 FHL3 FIP1L1 FLII FLNA FLNB FLNC FMR1 FNBP4 FOCAD FRA10AC1 FRG1 FSAF1 FTSJ3 FUS FXR1 FXR2 FYRD1 FYTTD1 G2E3 G3BP1 G3BP2 GADD45GIP1 GANAB GAPDH GAR1 GATAD1 GATAD2A GATAD2B GDF15 GEMIN4 GEMIN7 GFPT1 GIGYF2 GINS3 GLE1 GLYR1 GNAS GNL2 GNL3 GNL3L GON4L GPALPP1 GPANK1 GPATCH1 GPATCH4 GPATCH8 GPC1 GPC4 GPD2 GPKOW GPN1 GPN3 GPR161 GPX1 GRB2 GRN GRWD1 GSTP1 GTF2E2 GTF2F1 GTF2F2 GTF2H1 GTF2H3 GTF2H4 GTF3C1 GTF3C2 GTF3C3 GTF3C4 GTF3C5 GTPBP2 GTPBP4 GZF1 H1-0 H1-10 H1-4 H1-6 H2AC21 H2AX H2BC11 H2BC14 H2BC21 H2BC3 H3-3A H3-7 H3C15 H4C1 HACD3 HADHA HASPIN HAT1 HCFC1 HCFC2 HDAC1 HDAC2 HDGFL2 HDLBP HEATR1 HERC2 HERC5 HFM1 HIGD1A HIRIP3 HKDC1 HMG20A HMGA1 HMGA2 HMGXB4 HNRNPA0 HNRNPA2B1 HNRNPA3 HNRNPAB HNRNPC HNRNPD HNRNPDL HNRNPF HNRNPH1 HNRNPH2 HNRNPH3 HNRNPK HNRNPL HNRNPLL HNRNPM HNRNPR HNRNPU HNRNPUL1 HP1BP3 HS2ST1 HSD17B10 HSD17B11 HSD17B4 HSP90AA1 HSP90AB1 HSP90B1 HSPA12B HSPA1L HSPA4 HSPA5 HSPA8 HSPA9 HSPB1 HSPD1 HSPH1 HTATSF1 IARS1 IBTK ICE1 IGF2BP2 IGF2BP3 IK ILF2 ILF3 IMMT IMP3 IMP4 IMPDH2 INCENP ING1 ING4 ING5 INIP INO80 INO80C INO80D INO80E INTS1 INTS11 INTS12 INTS2 INTS3 INTS4 INTS5 INTS6 INTS7 INTS9 IPO5 IQGAP1 ISG20L2 ISY1 ITCH ITIH3 ITPR3 IWS1 JADE1 JADE2 JADE3 JRKL JUNB JUP KANSL1 KANSL2 KANSL3 KARS1 KAT5 KAT6A KAT6B KAT7 KAT8 KCTD1 KDM1A KDM1B KDM2A KDM5A KDM5B KDM6B KDM7A KEAP1 KHDRBS1 KIF18A KIF20A KIF22 KIF23 KIN KLHL8 KMT2A KMT2B KMT5B KMT5C KNOP1 KPNA1 KPNA2 KPNA3 KPNA4 KPNA6 KPNB1 KRI1 KRR1 KRT1 KRT18 KRT19 KTN1 L3MBTL2 LACTB LAMB3 LANCL1 LANCL2 LARP1 LARP4 LARP4B LARP7 LARS1 LAS1L LBR LCOR LEMD2 LENG1 LENG8 LEO1 LGALS1 LGALS3BP LGMN LIG3 LIMA1 LIN54 LLGL2 LLPH LMNA LMNB1 LMNB2 LRIF1 LRPPRC LRRC59 LRRCC1 LRWD1 LSG1 LSM14A LSM2 LSM3 LSM5 LSM8 LTV1 LUC7L LUC7L2 LUC7L3 LYAR MACF1 MACROH2A1 MACROH2A2 MAD2L2 MAFF MAFG MAGEB2 MAGOH MAGOHB MAK16 MALSU1 MAP7 MATR3 MAU2 MB21D2 MBD1 MBD2 MBD3 MBTD1 MCAT MCM10 MCM2 MCM3 MCM4 MCM5 MCM6 MCM7 MCRS1 MDC1 MDK MDN1 MEAF6 MECP2 MED23 MEN1 MEPCE METTL17 MFAP1 MGA MGST1 MGST3 MIER1 MIS12 MIS18BP1 MKI67 MLLT1 MLLT10 MLLT6 MOGS MORF4L1 MOV10 MPG MPHOSPH10 MPHOSPH6 MPHOSPH8 MPND MRGBP MRM3 MRPL1 MRPL10 MRPL11 MRPL13 MRPL14 MRPL15 MRPL16 MRPL17 MRPL18 MRPL19 MRPL2 MRPL20 MRPL21 MRPL22 MRPL23 MRPL24 MRPL27 MRPL28 MRPL3 MRPL30 MRPL32 MRPL33 MRPL34 MRPL37 MRPL38 MRPL39 MRPL4 MRPL40 MRPL41 MRPL42 MRPL43 MRPL44 MRPL45 MRPL46 MRPL47 MRPL48 MRPL49 MRPL50 MRPL51 MRPL52 MRPL53 MRPL54 MRPL55 MRPL57 MRPL58 MRPL9 MRPS10 MRPS11 MRPS12 MRPS14 MRPS15 MRPS16 MRPS18A MRPS18B MRPS18C MRPS2 MRPS21 MRPS22 MRPS23 MRPS24 MRPS25 MRPS26 MRPS27 MRPS28 MRPS30 MRPS31 MRPS33 MRPS34 MRPS35 MRPS5 MRPS6 MRPS7 MRPS9 MRS2 MRTO4 MSH2 MSH6 MSL1 MSN MT-CO2 MTA1 MTA2 MTA3 MTDH MTERF1 MTERF3 MTF2 MTHFD2 MTPAP MTREX MTX2 MVP MYBBP1A MYH10 MYH9 MYO18A MYO1C MYO6 MYOF N4BP2L2 NAA40 NAA50 NACA NAP1L1 NAP1L4 NAT10 NCBP1 NCBP2 NCBP3 NCOA5 NDUFA10 NDUFA11 NDUFA13 NDUFA5 NDUFA9 NDUFB10 NDUFB4 NDUFB9 NDUFS1 NDUFS2 NDUFS3 NDUFS4 NDUFS7 NDUFS8 NDUFV1 NDUFV2 NEIL1 NEIL2 NEURL4 NFIA NFIC NFIX NFKBIL1 NFRKB NFYB NGDN NHP2 NIFK NIP7 NIPBL NKAPD1 NKRF NKTR NLE1 NMNAT1 NOA1 NOB1 NOC2L NOC3L NOC4L NOL10 NOL11 NOL6 NOL7 NOL8 NOL9 NOLC1 NOM1 NONO NOP10 NOP14 NOP16 NOP2 NOP53 NOP56 NOP58 NOP9 NOSIP NPM1 NPM3 NRDE2 NRK NSA2 NSD1 NSD2 NSD3 NSL1 NSMCE1 NSMCE2 NSMCE3 NSMCE4A NSRP1 NSUN2 NSUN4 NSUN5 NTHL1 NUCKS1 NUCLEOLIN NUDT16L1 NUDT21 NUFIP2 NUMA1 NUP133 NUP155 NUP160 NUP188 NUP205 NUP210 NUP214 NUP35 NUP42 NUP50 NUP88 NUP93 NXF1 OASL OCIAD1 OGDH OGT OLA1 ORC1 ORC2 ORC3 ORC4 ORC5 OSBPL3 OSTC OTUD3 OXA1L P4HB PABPC4 PABPN1 PAF1 PAICS PAK1IP1 PARN PARP1 PARP2 PARP4 PATZ1 PAXBP1 PBRM1 PCBP1 PCBP2 PCBP3 PCF11 PCGF2 PCGF6 PCID2 PCK2 PCLO PCMT1 PCMTD1 PCMTD2 PCNA PDCD11 PDCD6 PDCD7 PDF PDHB PDHX PDIA3 PDIA4 PDIA6 PDK3 PDRG1 PELP1 PES1 PEX14 PFDN1 PFDN2 PFDN6 PFKP PGAM5 PHB1 PHB2 PHC1 PHC2 PHC3 PHF1 PHF10 PHF14 PHF2 PHF20L1 PHF3 PHF5A PHF6 PHF8 PHGDH PHIP PHLDA2 PHRF1 PIH1D1 PINX1 PIP PKM PKP2 PKP3 PLCD3 PLEC PLRG1 PNISR PNKP PNN PNO1 PNPLA3 POGZ POLB POLDIP3 POLE3 POLR1A POLR1B POLR1C POLR1E POLR1G POLR2A POLR2B POLR2C POLR2D POLR2E POLR2F POLR2G POLR2H POLR2I POLR2J POLR2J2 POLR2K POLR2L POLR3A POLR3B POLR3F POLRMT POP1 POP4 POP5 POP7 PPHLN1 PPIA PPIB PPIE PPIG PPIH PPIL1 PPIL2 PPIL3 PPIL4 PPL PPM1D PPP1CA PPP1CB PPP1CC PPP1R10 PPP2R1A PPP2R2A PPP2R5A PPP2R5E PPRC1 PPWD1 PQBP1 PRCC PRDM10 PRDM15 PRDX1 PRDX2 PRDX3 PRDX4 PRDX6 PRKDC PRKRA PRKRIP1 PRMT1 PRMT5 PRP4K PRPF19 PRPF3 PRPF31 PRPF38A PRPF38B PRPF4 PRPF40A PRPF6 PRPF8 PRR14 PRR3 PRRC2A PRRC2C PSIP1 PSMC4 PSMC5 PSMD11 PSMD2 PSPC1 PTBP1 PTCD3 PTDSS1 PTRH1 PUF60 PUM3 PUSL1 PWP1 PWP2 PWWP2A PYGO2 RACGAP1 RACK1 RAD18 RAD21 RAD23B RAE1 RAI1 RALY RAN RANBP10 RANBP2 RANGAP1 RARS1 RBBP4 RBBP5 RBBP6 RBBP7 RBM10 RBM12B RBM14 RBM15 RBM15B RBM17 RBM19 RBM22 RBM25 RBM28 RBM3 RBM34 RBM39 RBM42 RBM5 RBM6 RBM7 RBM8A RBMX RBMX2 RBMXL1 RBPJ RBX1 RCC1 RCC1L RCC2 RCL1 RCN2 RCOR1 RCOR2 RCOR3 RECQL5 REV3L REXO1 REXO4 RFC1 RFC2 RFC3 RFC4 RFC5 RHOF RIF1 RING1 RIOK2 RIOK3 RIOX2 RLF RMDN3 RMND1 RMP64 RNF113A RNF2 RNF6 RNF7 RNGTT RNPC3 RNPS1 RO60 ROCK2 RPAP2 RPAP3 RPF1 RPF2 RPL10 RPL10A RPL11 RPL12 RPL13 RPL13A RPL14 RPL15 RPL18 RPL18A RPL19 RPL21 RPL22 RPL22L1 RPL23 RPL23A RPL24 RPL26 RPL26L1 RPL27 RPL27A RPL28 RPL29 RPL3 RPL30 RPL31 RPL32 RPL34 RPL35 RPL35A RPL36 RPL36AL RPL37A RPL38 RPL4 RPL5 RPL6 RPL7 RPL7A RPL7L1 RPL8 RPL9 RPLP1 RPLP2 RPN2 RPP14 RPP25L RPP30 RPP38 RPP40 RPRD1A RPRD1B RPRD2 RPS10 RPS11 RPS12 RPS13 RPS14 RPS15 RPS15A RPS16 RPS17 RPS18 RPS19 RPS19BP1 RPS2 RPS20 RPS21 RPS23 RPS24 RPS25 RPS27 RPS27L RPS28 RPS29 RPS3 RPS3A RPS4X RPS5 RPS6 RPS7 RPS8 RPS9 RPSA RPUSD3 RRBP1 RREB1 RRP1 RRP12 RRP15 RRP1B RRP36 RRP7A RRP8 RRP9 RRS1 RSBN1 RSBN1L RSF1 RSL1D1 RSL24D1 RSRC1 RSRC2 RTCB RTF1 RTRAF RUVBL1 RUVBL2 RYBP S100A8 S100A9 S100Z SAFB SAFB2 SAMM50 SAP130 SAP18 SAP30 SAP30BP SAP30L SART1 SART3 SCAF1 SCAF11 SCAF4 SCAF8 SCAI SCFD1 SCMH1 SCOC SDAD1 SDC1 SDC4 SDE2 SDHA SDHB SEC23B SEC61A1 SEC61B SEC61G SEMA4C SENP5 SENP7 SERBP1 SERPINB6 SERPINH1 SETD1A SETD2 SETD5 SETDB1 SETDB2 SETX SF1 SF3A1 SF3A2 SF3A3 SF3B1 SF3B2 SF3B3 SF3B4 SF3B5 SF3B6 SFN SFPQ SFSWAP SFXN1 SFXN2 SFXN3 SGF29 SGO1 SIN3A SIN3B SINHCAF SIRT6 SIRT7 SKIC8 SKP1 SLC16A1 SLC25A1 SLC25A10 SLC25A11 SLC25A12 SLC25A13 SLC25A19 SLC25A22 SLC25A3 SLC25A4 SLC25A5 SLC25A6 SLC2A1 SLC38A2 SLC39A7 SLC3A2 SLC7A5 SLF1 SLTM SLU7 SLX9 SMARCA1 SMARCA2 SMARCA4 SMARCA5 SMARCB1 SMARCC1 SMARCC2 SMARCD1 SMARCD2 SMARCE1 SMC1A SMC3 SMC5 SMC6 SMCHD1 SMN1 SMNDC1 SMU1 SNAPC1 SNIP1 SNRNP200 SNRNP35 SNRNP40 SNRNP48 SNRNP70 SNRPA SNRPA1 SNRPB2 SNRPC SNRPD1 SNRPD2 SNRPD3 SNRPE SNRPF SNU13 SNW1 SNX9 SON SP100 SP110 SP140L SPATS2 SPATS2L SPCS3 SPEN SPIN1 SPIN4 SPOUT1 SPTAN1 SPTBN1 SPTY2D1 SQSTM1 SRBD1 SRCAP SRFBP1 SRP14 SRP19 SRP68 SRP72 SRP9 SRPK1 SRPK2 SRPX SRRM1 SRRM2 SRRT SRSF1 SRSF10 SRSF11 SRSF2 SRSF3 SRSF4 SRSF5 SRSF6 SRSF7 SRSF8 SRSF9 SSBP1 SSR1 SSR4 SSRP1 STAU1 STAU2 STEEP1 STK3 STOML2 STRAP STRBP STX10 SUB1 SUDS3 SUGP1 SUGP2 SUMO1 SUPT16H SUPT4H1 SUPT5H SUPT6H SUPV3L1 SURF6 SUV39H1 SUV39H2 SUZ12 SYF2 SYMPK SYNCRIP TAF12 TAF13 TAF15 TAF1A TAF1B TAF1C TAF2 TAF3 TAF4 TAF5 TAF6 TAF8 TAF9 TAF9B TARDBP TASOR TASOR2 TBL1XR1 TBL2 TBL3 TBR1 TCEA1 TCERG1 TCF7L2 TCOF1 TECR TEFM TENT2 TENT4B TEX10 TFAM TFB1M TFB2M TFIP11 TFRC THOC1 THOC2 THOC3 THOC5 THOC6 THOC7 THRAP3 TIGD2 TIMELESS TIMM21 TIMM50 TJP1 TJP2 TMA16 TMED10 TMED2 TMED4 TMOD3 TMPO TNRC18 TOE1 TOMM22 TOMM40 TONSL TOP1 TOP1MT TOP2A TOP2B TOPORS TP53BP1 TPM3 TPR TPX2 TRA2A TRA2B TRIM21 TRIM24 TRIM25 TRIM26 TRIM27 TRIM28 TRIM33 TRIM41 TRIM56 TRIP12 TRMT112 TRMT1L TRRAP TRUB2 TSHR TSLIG3A TSLIG3B TSPYL1 TSPYL2 TSR1 TTC14 TTF1 TTF2 TTN TUBB TUBB3 TUBB4A TUBB4B TUBB8 TUFM TWNK TXN TXNDC5 TXNL4A U2AF2 U2SURP UBA52 UBAP2L UBL5 UBR4 UBTF UFL1 UFM1 UHRF1 UHRF2 UQCR10 UQCRC2 UQCRH UQCRQ URB1 URB2 URI1 USH2A USP10 USP36 USP39 USP42 USP6 USP7 UTP11 UTP14A UTP15 UTP18 UTP20 UTP23 UTP25 UTP3 UTP4 UTP6 UVSSA UXS1 UXT VANGL1 VAPA VCP VDAC1 VDAC2 VDAC3 VEZF1 VIRMA VPS35 VTA1 WBP11 WDR12 WDR18 WDR26 WDR3 WDR33 WDR36 WDR43 WDR46 WDR5 WDR55 WDR6 WDR74 WDR75 WDR76 WDR82 WDR83 WDR89 WEE1 WIZ WRAP53 WRNIP1 WTAP WWP1 WWP2 XAB2 XPC XRCC1 XRCC5 XRCC6 XRN2 XTBD1 YARS2 YBEY YBX1 YBX3 YEATS2 YEATS4 YJU2B YLPM1 YME1L1 YTHDC1 YTHDC2 YTHDF2 YWHAB YWHAE YWHAG YWHAH YWHAQ YWHAZ YY1 ZBED6 ZBTB11 ZBTB17 ZBTB20 ZBTB21 ZBTB24 ZBTB4 ZBTB41 ZBTB48 ZBTB7A ZBTB7B ZC3H11A ZC3H13 ZC3H14 ZC3H18 ZC3H4 ZC3H8 ZC3HAV1 ZCCHC10 ZCCHC17 ZCCHC7 ZCCHC8 ZCCHC9 ZCRB1 ZFP37 ZFP62 ZFP90 ZFR ZKSCAN8 ZMAT2 ZMYM1 ZMYM3 ZMYM4 ZMYND11 ZMYND8 ZNF121 ZNF14 ZNF142 ZNF160 ZNF184 ZNF197 ZNF202 ZNF207 ZNF22 ZNF276 ZNF280C ZNF280D ZNF292 ZNF326 ZNF335 ZNF337 ZNF346 ZNF397 ZNF428 ZNF432 ZNF445 ZNF446 ZNF451 ZNF462 ZNF48 ZNF512 ZNF512B ZNF518B ZNF532 ZNF574 ZNF581 ZNF592 ZNF593 ZNF597 ZNF616 ZNF622 ZNF638 ZNF644 ZNF646 ZNF652 ZNF668 ZNF687 ZNF711 ZNF740 ZNF768 ZNF770 ZNF800 ZNF830 ZNF845 ZNFX1 ZRANB2 ZSWIM9
